Paper: PMC9149251
Gene lists read by software from the paper's tables and supplementary files (Rummagene). Names were converted to human gene symbols, whatever the organism studied; row order is not kept.

Column: DataSheet1.CSV--Gene_symbol
Caption: Click here for additional data file
Genes (496): ABCE1, ABHD13, ABI1, ACAP2, ACBD3, ACTR2, ACTR3, ADAM10, ADAM17, ADAM9, ADNP2, AEBP2, AFF4, AFG2A, AGFG1, AKAP10, ALG10, ALG11, ANKRD13C, AP1G1, AP4E1, API5, ARIH1, ARL5A, ARL5B, ASB7, ASXL2, ATAD2B, ATF1, ATG2B, ATP10D, ATP11B, ATP13A3, ATP2A2, ATP6V0A2, ATRX, ATXN1L, ATXN7, B3GALNT2, BACH1, BBX, BCLAF1, BIRC6, BLOC1S6, BNIP2, BOD1L1, BRWD3, BTAF1, BTBD7, BZW1, CAB39, CACUL1, CALCOCO2, CAND1, CAP1, CAPZA2, CBFB, CBL, CCNT1, CCNYL1, CDC27, CDK12, CELF1, CEP350, CEPT1, CFAP97, CHSY1, CHUK, CLASP1, CLINT1, CLPX, CMTR2, CNOT6, CNOT6L, CPSF2, CREB1, CRLF3, CSDE1, CSGALNACT2, CSNK1G3, CTDSPL2, CUL2, CWC22, CYB5R4, DCAF17, DCUN1D1, DDX18, DDX21, DDX3X, DDX46, DDX52, DDX6, DENND4C, DENND6A, DICER1, DIS3, DLG1, DNAJB14, DPP8, DR1, DSE, DYRK1A, EEA1, EFCAB14, EHBP1, EIF2AK2, EIF3A, EIF4E, EIF4G2, ELF1, ELF2, ELK3, ELK4, ENTPD7, EP300, EPC2, ERBIN, ERCC6L2, ERLIN1, ETF1, EVI5, EXOC5, FAM91A1, FBXL4, FBXO28, FBXW2, FCF1, FEM1B, FERRY3, FNDC3B, FOXN2, FOXN3, FYTTD1, G2E3, G3BP1, G3BP2, GABPA, GAPVD1, GMEB1, GNA13, GNAI3, GOPC, GOSR1, GPATCH2L, GPATCH8, GTF2A1, GTF2H1, GTF2H3, HAPSTR1, HAUS2, HEATR1, HECA, HELZ, HERC4, HERPUD2, HIF1A, HIPK1, HIPK3, HMGXB4, HP1BP3, ICE1, IFNAR1, INO80, INTS2, INTS6, INVS, IPMK, IPO7, IPO8, IREB2, ITCH, ITGA4, ITPRIPL2, JAK1, JOSD1, KBTBD2, KCMF1, KCTD9, KDM5A, KDM7A, KIF2A, KLF3, KLF7, KLHL11, KLHL20, KLHL28, KPNA1, KPNA4, KPNA6, LARP4, LATS1, LCOR, LEMD3, LIMS1, LIN54, LRRC40, LRRC58, LTN1, LUZP1, MALT1, MANEA, MAP3K2, MAP4K5, MAPK1, MAPK14, MAPK6, MBNL1, MCL1, MCM9, MCMBP, MCTP1, MED13, MED13L, MED14, MED17, MEF2A, METTL14, MEX3C, MFAP3, MFSD1, MGA, MIB1, MIER1, MOB1A, MORC3, MOSPD2, MRE11, MTDH, MTF1, MTPN, MYO9A, N4BP1, N4BP2, NAA15, NAA25, NAA50, NAMPT, NBN, NCK1, NCOA3, NEDD1, NEDD4, NEK7, NFAT5, NFATC3, NFKB1, NMD3, NOC3L, NPAT, NPEPPS, NRAS, NRIP1, NSD1, NUFIP2, NUMB, NUP153, NUP160, NUP50, NUP58, NUS1, OPA1, OSBPL8, OTUD4, OTULIN, OXSR1, PAK2, PAPOLG, PARG, PBRM1, PCYT1A, PDCD6IP, PDS5A, PDS5B, PGGT1B, PGM2, PHACTR2, PHF3, PICALM, PIK3C2A, PIK3CA, PIKFYVE, PKN2, PLEKHM3, POLK, PPP1R12A, PPP1R15B, PPP2R5E, PPP4R1, PPP4R2, PPP4R3B, PPP6R3, PPTC7, PRDM10, PRKAA1, PRPF40A, PRRC2C, PTAR1, PTPN12, PUM1, PUM2, PUS7L, QSER1, QTRT2, RAB10, RAB21, RAB3GAP1, RAB3GAP2, RAB8B, RANBP2, RAP1B, RASA2, RBAK, RBM12, RBM12B, RBM27, RBM41, RBM7, RC3H2, RCOR1, RECQL, REL, REST, RFX7, RGPD8, RIC1, RICTOR, RIF1, RIOK3, RLF, RLIM, RNF111, RNF138, RNF169, RNF6, RNGTT, RO60, ROCK1, ROCK2, RP2, RPE, RPS6KA3, RSBN1, RSPRY1, SBNO1, SCAF11, SCAF8, SCYL2, SDAD1, SDE2, SEC23A, SEC23IP, SEC24A, SEC24B, SEL1L, SENP1, SH3GLB1, SHPRH, SKIC3, SLAIN2, SLC10A7, SLC12A6, SLC25A46, SLC30A6, SLC30A7, SLC33A1, SLC38A2, SLC4A7, SLC71A1, SLK, SLMAP, SMAD4, SMAD5, SMARCAD1, SMC1A, SMC5, SMCHD1, SMG1, SMNDC1, SMURF2, SNAP23, SNX13, SNX6, SOCS4, SOCS5, SP1, SP3, SPOPL, SPTLC1, SPTY2D1, SRBD1, SRFBP1, SRP72, SRSF10, SSH1, SSR1, STAG1, STAM2, STAT3, STK4, STRN, STRN3, STX17, STYX, SUZ12, SYNCRIP, SYNRG, TAB2, TAB3, TAF1, TAF1B, TAF2, TAOK1, TBC1D15, TBC1D23, TCP11L2, TET2, TET3, TGFBR1, TLK1, TMED5, TMEM131, TMEM39A, TMF1, TMOD3, TMTC3, TMX1, TNKS2, TNPO1, TRAF6, TRAPPC10, TRIP11, TRIP12, TRPM7, TSC22D2, UBA6, UBE2D3, UBE2G1, UBE3A, UBE3C, UBE4A, UBQLN1, UBR1, UBR2, UBXN4, UBXN7, USO1, USP16, USP24, USP25, USP37, USP38, USP8, USP9X, VCPIP1, VPS26C, VPS37A, VPS4B, WAC, WASF2, WASHC4, WDFY1, WDR26, WDR3, WDR36, WDR43, WDR44, XPO4, XRN1, XRN2, YIPF5, YME1L1, YTHDF3, ZBED6, ZBTB1, ZBTB11, ZBTB21, ZBTB34, ZFP91, ZMYM1, ZMYM6, ZNF143, ZNF148, ZNF207, ZNF267, ZNF292, ZNF460, ZNF484, ZNF507, ZNF562, ZNF654, ZNF699, ZNF770, ZNF805, ZNF845, ZSCAN29, ZZZ3
